Gene lists read by software from the paper's tables and supplementary files (Rummagene). Names were converted to human gene symbols, whatever the organism studied; row order is not kept.

Genes (13): ANKRD12, APOB, BCL2L13, BLNK, C2, CXCL12, FABP3, GHRL, GRB10, IKZF1, IL17RA, TLR7, TNFRSF1A
Column: 1471-2164-10-31.nxml--candidate_gene_name
Caption: . A list of possible candidate genes in QTL intervals is presented in Table **6**  Putative candidate genes in QTL regionsBCL2L13IL17RATNFRSF1ATLR7GRB10IKZF1ANKRD12GHRLAPOBCXCL12BLNKFABP3C2

Paper: PMC2633352
